Paper: PMC7486295 (part 2 of 2)
Source: Rummagene, which extracts columns of genes from supplementary tables. Genes are given as human symbols even where the study used another organism, and not in the table's order.

Column: 42003_2020_1232_MOESM8_ESM.xlsx-SITable6-Cluster5
Caption: and functionally annotated the differential genes between the concerned cell-groups (Fig. 3h, Supplementary Data **6**)  Supplementary Data 6
Genes (405): FLCN, IRAK1BP1, SMG1, TBC1D8B, SEMA6B, SLC25A30, GRB7, ENPP1, JRK, PGPEP1, LETM1, ATP1B1, TEP1, ATXN1, LRRC8B, TTC6, DAAM1, ARFGEF1, EPPK1, RANBP17, C5orf22, SNIP1, DDX27, FAM228B, SRGAP3, MR1, PCSK7, KMT2A, HINFP, TTPAL, DDHD2, CCDC69, DEGS1, TMPRSS4, SPATA6, OSBPL10, SMC6, PIF1, BTAF1, SLC25A34, SENP7, LCK, CELA2A, HPS3, MISO1, DPPA4, ABI2, TBXA2R, EXPH5, ADGRG1, ADAT2, ADCY7, CD3G, TMEM120B, CFAP20DC, KDM1A, RRP7A, SLC11A1, ZNF589, CCNYL1, TOR1A, AP2A2, LMBR1L, LRATD2, CD276, CDK12, HERPUD1, TARBP1, MCPH1, SLC1A2, EHD2, SEMA3E, ZZEF1, FAM110D, OR2M3, UNC45A, AFMID, ZFYVE16, ATP6V0D2, RPGRIP1, ATPAF2, IQGAP2, SLC30A2, BCAS3, LIMA1, MAP3K14, ZNF793, FRS2, HSPA4L, PDP2, ZSWIM8, EPB41L4A, GPN2, FBLIM1, ZNF808, TMEM144, KLLN, FUBP1, CEP250, FKBP14, A1BG, MTMR9, SLFN5, ZNF606, NCOA4, CAPN10, SFPQ, MIGA1, NME4, ANTXR2, HEATR5B, NOTCH3, BRAT1, ZDHHC15, ACAT1, SH3YL1, THOP1, SYTL4, DNAJC18, BCL7C, SYCP3, NLRP2, SMARCA2, EFHC1, MBD3, FMR1, GSTM3, TIPE3, DSTYK, DNM1L, RIN2, PPME1, UEVLD, DACT3, GNPTAB, CERCAM, APP, SPIB, STRC, OFD1, TTC23, SLC39A7, SLC17A7, PILRB, OBSL1, PIGB, NXNL2, NBPF26, ASCC1, ZNF439, ARL10, NEK1, FAM221A, MYCBPAP, ALDH2, ATG16L2, EML2, PPP1R13L, PABIR3, TRIM16, CATSPER2, MAGED2, CEP104, BTBD19, SNCAIP, POLE, TMEM63A, HVCN1, TIGD1, PHLDB1, POMT2, CNST, PCNX2, STAP2, PEAK3, SNX22, FBXO44, SS18L1, GPR85, ABCA9, GPR82, SLC27A1, P2RX4, PPP1R15B, WDR90, PRRC2A, YTHDC2, FBXL3, TBC1D22A, RGS12, CLDN12, CYP3A5, ATP6V0C, NPHS1, EPN2, CFAP251, TNPO1, ELN, FITM2, RNF217, INPP5K, SETMAR, CAMK1D, ZNF571, DCAKD, SGCE, TSLIG3C, DCAF8, FNTA, KANK2, FBXW2, NMNAT3, CFAP70, ZNF791, ZFP64, NLE1, CEP68, GALM, NDUFB2, SLC4A5, ZNF101, GTPBP3, PRDM5, NCKAP1L, IRF2BPL, TRPM4, ALG8, ZNF627, NIT1, ELMOD3, CORO7, RNF10, FAM161A, YEATS2, RNF207, PLEKHA2, MTFR1, EGFL8, EPHA10, B4GALT4, AGFG1, AOPEP, KMT2D, NDRG3, LMLN, HNRNPH1, CCDC144A, SC5D, EMC2, SAG, MAP2K3, RAB3IP, MOCS3, R3HDM1, ACSF2, FBXO25, SIX1, PPP1R3B, ELAVL1, ZC3HAV1L, TXNDC11, ZNF680, TLCD5, KPNA5, HSD3B7, NUMBL, S100P, PICK1, NPHP1, RBM6, UROS, EPB41L5, CEP170, ZNF320, ZNF564, TET3, VMP1, DNAAF1, GBP2, DNAJC1, HEBP2, BLTP3B, MYLK3, ANKS1B, MAP1LC3B, CCDC88A, BSPRY, PLIN5, LASP1, CLN3, ZNF417, ZNF26, SRGAP2, SLC38A6, QKI, CCDC88B, RNF19B, CLCC1, CTSV, BCAS4, CTNND1, ZNF496, LYRM4, DNAJC16, NR2F2, CRTAP, PPP1R16A, CCDC57, TM7SF3, ASH1L, EHF, PEDS1, COA7, ADAMTSL3, FAM13B, SLC25A16, MAST1, SYNE4, GLCCI1, HILPDA, ZSCAN2, SPATA4, HAMP, MED19, NPEPPS, CYB5R5, GTPBP10, PPP1R37, PLEKHA3, LRRC37A3, C1S, ZNF395, SLC43A2, ACTR6, RNFT1, NOTCH2, TRABD2A, UBXN8, PTRH1, SCLY, FBXL12, PSTK, SFI1, HEPACAM, RNF187, KIAA1191, BCL11A, TRMT44, CRY1, DPY19L4, IAH1, KDM4B, SWSAP1, ARFRP1, BCAS1, NSUN6, NCALD, ATG14, TACC2, GINS4, KCTD19, PITHD1, MED15, TZMP1, SLC35E3, AGO4, MED13, NAV3, CFAP263, CLN6, ZNF611, ERMAP, HTRA4, ZNF583, CXADR, STX6, ZHX3, CIITA, PFKM, BACH2, WDR13, RICTOR, AK7, SLC34A2, CPQ, PML, MCRIP2, HEATR5A, ARHGAP17, TRAF5, DNM2, USF2, FBXO21, MYH9, C12orf43, KDM5C, FCGRT, TBL1X, PRKG1, PTCD2, HERC4, SLC24A1, CYTH1, TLCD3B, RAB11FIP4

Column: 42003_2020_1232_MOESM8_ESM.xlsx-SITable6-Unnamed_16
Caption: and functionally annotated the differential genes between the concerned cell-groups (Fig. 3h, Supplementary Data **6**)  Supplementary Data 6
Genes (218): TM9SF2, SLC25A5, AR, TRMT2B, TYMS, RPL9, PECR, NRAS, RPS16, TBC1D23, UBE2G2, SRP9, RPS10, SRP14, EIF3K, GOLPH3, HTATSF1, MTRF1L, AIP, METTL2A, RNF181, CKS2, PTER, ISY1, ATG3, DPY30, LIN54, TFF3, ZNF253, PSMG2, GLO1, DNAJC19, MTIF2, GHITM, EIF3M, UTP11, GPATCH4, PGAM1, PAK1IP1, FDPS, TRAPPC4, SNRPD2, UQCRH, CSNK2B, RRM2, DDX21, TRIR, MRPS21, ACTR10, SNRNP200, RPL3, C6orf62, CHCHD2, TTC1, ZNF426, NTMT1, PFDN1, EIF4EBP2, DNAJC14, RPS19, CIAPIN1, KIF22, PAFAH1B3, PRR13, VPS26B, MTO1, CUTA, UBL3, IMPDH2, CREB3L4, RPL35, ARPC1B, DYM, HNRNPUL1, FARSB, RPLP0, TUBA1B, TEX264, RPS2, NDUFB3, MAZ, STK25, MAD2L1BP, GTF3C6, PIGK, NDUFS6, TOMM6, AGPAT1, SPTY2D1, EEF1A1, COA1, PRDX2, TUBB, C1orf56, PTMA, HIGD1A, UFD1, RPS8, RAB1B, HDDC2, ANXA5, PPA1, PSMC5, ASRGL1, MTHFD1, HAX1, DNMT3A, PSMA5, GALNT11, PRPSAP1, GTPBP4, SKA2, ATP6V1E1, ZNF570, BLOC1S3, CDV3, MRPS17, PSME3, ZNF28, UVRAG, NT5C3A, MINDY2, CCDC50, MRPL20, CCT4, EIF3D, METTL2B, HEATR1, RPS3A, CSNK2A1, COMMD10, MED11, NDUFS7, PIP4K2C, TRIP11, ACO1, ATP5IF1, DDX39A, TBC1D31, MRPL24, CFL1, COXFA4, SH3GL1, KCNE4, SPA17, MRPL57, ZRANB2, CSTF3, HMGB2, APTX, TMEM147, TOP2A, WASHC3, PSMC2, DHCR24, PSMC4, TSN, ATP5PD, PGK1, HSD17B12, EIF2S3, MDH1, CSDE1, NMI, OAZ2, NUDT15, CKAP2, RNF38, CANT1, H2AZ1, NUP50, MZT2A, MDH2, ARPP19, RHEB, MTA3, SFXN2, FBXO3, BUB3, RETREG3, RPL10A, TMEM219, BCCIP, OSGIN2, ATAD5, FARSA, DPYSL2, SHOC2, SNU13, PROSER1, PCNP, CNDP2, NUCKS1, B3GALNT1, HCFC1, STK24, RPL13A, PSMA2, YIF1A, COPB2, UBL7, C21orf58, PIN4, ATP5PB, ATP5ME, NR4A1, GNB2, RNF168, BIRC5, RGS22, MRPL48, ALDH9A1, EBNA1BP2, FLOT1, CLHC1, COX8A, CRIP2, FBXO6

Column: 42003_2020_1232_MOESM8_ESM.xlsx-SITable6-Cluster6
Caption: and functionally annotated the differential genes between the concerned cell-groups (Fig. 3h, Supplementary Data **6**)  Supplementary Data 6
Genes (366): ISG20L2, RAB3D, PTPN12, TRIM69, DCAF16, FAM229B, USP54, C1orf216, ZNF780A, RASA4, SRPRA, FBXL18, RRP36, USP1, ZC3H8, LSM6, USP24, MAN2A2, NBPF12, NOL10, PTPN1, SLC27A5, NET1, C2orf92, DHX33, ZNF44, DNMT1, AKT2, GIGYF1, CEP89, TMEM11, ZNF85, NDUFA13, WDR62, TAOK1, PLOD2, SKP2, NFS1, SMARCC2, MED17, GRSF1, NETO2, DGKA, CDK11B, ZFP30, PLEKHH1, CASP6, TMEM185A, MTMR12, RINT1, IFT81, ATP5PD, PTPN4, ACO2, ZFYVE26, GIT2, PIP5K1A, LSM8, B4GALT3, MIB1, CAT, GPD2, RALGAPA1, MYO1D, TACC2, NVL, CD320, ATRX, GOLIM4, SIRT2, ZDHHC15, ODF2, MPV17, ZNF737, BRD4, GSDMB, B3GALNT2, RDH13, YIF1B, ABCA5, DOP1B, OR2G6, FAM216A, SDHB, LRRC57, MAP3K1, RAI14, DEGS1, SETD6, CHLSN, PPP2R3A, TDRD3, LNPK, GMCL1, NDUFS8, SFXN1, PHLDB1, AR, SMARCA2, CUL4A, RMND5B, CX3CL1, PPP1R13L, MRPS5, PDZD7, ZNF624, TULP4, CPT1C, SULT1A1, PHKA2, MRPL36, SMAD9, IYD, AK4, UBR7, GATA3, NDUFV1, PBRM1, ALKBH4, RERG, ALDH16A1, ZNF566, NKAPD1, TRAF3IP2, VPS4A, PLCB4, MTARC1, CHD1, IQCF3, BCO2, CDK5RAP3, MAPK13, TOMM40, ZYG11B, SUGP1, UPK3BL1, MT1G, C11orf24, KCNK10, WDPCP, ZNF445, WHAMM, RPS11, ANKLE2, UTP20, KICS2, COQ9, MED9, ASXL2, ERC1, CHMP3, GLB1L2, NDUFA8, PTMS, LEO1, NCOA3, PDSS2, DMXL1, PIGS, ZNF544, FCHO2, NOSIP, BLVRA, CMTM4, MACROD2, CPT1A, LRRC28, SPEF2, NOL4L, IGFL4, TXNIP, ABCG1, FOXRED1, SFMBT1, LENG8, CD99, LRPPRC, AQR, CPSF1, RRM2B, MBD5, GTF2H3, DNAH11, KCTD6, DIS3L, NBPF15, CREB3L4, SMC6, KLC1, SIAE, SLC22A5, FAM162A, BHLHE40, IFT43, RAD21, TARS3, CHID1, PET100, GTF2I, CLSTN1, BORCS5, TLK2, MIEF1, CFAP36, MIA3, PLXNA3, NCOA6, MYCBP, TTC3, P3H4, LIPT1, FAM20A, SRF, MYO1B, MRNIP, SUPT5H, MSH3, STARD7, XPO7, ATP2C1, BRWD1, PITX1, ANKRD36B, MRPS26, U2AF2, SORL1, SLITRK5, AKIP1, ARMC10, MKNK2, GPM6B, CIRBP, TMEM80, ZNF595, HECTD4, CMSS1, IFT52, LEPROTL1, STEAP2, ABHD5, GNAQ, CBX4, PAK4, FAM221A, RAB5C, ABR, TMED4, YIPF2, SUMF1, MORN2, HSD11B1L, PAQR5, RC3H1, CYBRD1, CTPS2, TMT1A, VPS50, CACNB2, RPUSD4, FUT2, MYO9B, DGUOK, EIF4H, TRAF3IP3, RANBP17, WDFY2, APPBP2, SNRPE, SUMF2, EIF4A2, ANKEF1, VCF1, ALDH1B1, HSPD1, SLC25A11, RPS6KA5, RAPGEF6, TRPM4, SPCS1, OSBP, SLC43A2, SPATA33, B4GALT4, SIRT1, BLOC1S6, MUC1, CDH1, RRP15, LRP2, USP25, ING5, APC, EMC1, WWOX, GDPGP1, ZNF772, MBD3, NDUFA3, ANKRD40CL, ACAA2, DNAAF4, PPP4R3B, MPV17L, SSRP1, PIK3R1, MRPL2, TBC1D30, ZNF529, PRKAG2, TRPS1, ALG13, PRMT3, REST, NIPAL2, MYO3B, POR, ACACA, RNASEH2A, APOL1, SMARCB1, FAM222B, NEK2, APLP2, GNA11, C5orf24, PPP1R12A, UPF3A, NDFIP1, SETDB2, SMTN, OCIAD1, AGO2, ARRDC3, BET1L, CEP63, SETD4, MRPL16, SCAMP2, ERGIC3, CHEK2, ZBTB20, ANGEL2, SLC12A8, MTUS1, CSNK1A1, PRKCSH, NUP42, EZH2, TOB1, TASP1, STK24, FBXL20, CLBA1, DGCR8, GFOD2, ERCC3, KRIT1, KRCC1, MAP4K1, AAMDC, ZNF395, SACK1F, POGZ, ZNF417, HSPA4, CAMK1D

Column: 42003_2020_1232_MOESM8_ESM.xlsx-SITable6-Unnamed_19
Caption: and functionally annotated the differential genes between the concerned cell-groups (Fig. 3h, Supplementary Data **6**)  Supplementary Data 6
Genes (180): CHMP5, STIP1, SEC61G, TRIM8, COMMD9, DNAJC18, AGK, APP, GAPDH, WBP4, TINF2, SF3B6, PTP4A1, PSMB2, CIAO2A, ACTL6A, OSBPL2, ZBTB38, UPF2, PRKD2, CDC42SE1, AARSD1, HAPSTR1, ATP6V1C1, DCAF12, PSMB5, HIGD1A, CD59, RBX1, SRI, PRR13, ARF1, GRHPR, CYP3A5, ARPC3, ARHGAP18, ROCK1, PRRG4, NRBF2, COQ7, ZDHHC13, CFL1, CSNK2A1, SGTA, VMA12, BCL10, ETS2, NAALADL2, BAG5, COQ10B, DAZAP2, ETFRF1, LGALS3BP, UBE2D3, EAF1, CDV3, LTAP1, UBE2L3, ZNF622, GANAB, COX20, HNRNPUL1, RASEF, PRELID3B, MLXIP, PDHA1, ISG20, GPX2, KPNA2, ENTPD4, S100A16, SEC23A, SCP2, TMEM170A, SP3, EI24, SLC38A2, S100A11, ELOC, STC1, KLHL8, ANO1, ANXA4, TDG, VPS29, DCAF13, SEC22B, ETNK1, APOOL, POMP, GNAS, SUGT1, MAL2, FGFR1OP2, YPEL5, THAP12, NRBP1, SLC7A8, RAB11B, CASP4, STRAP, DNAJB14, INTS12, KIF1B, MRPL35, TMED10, ELP3, EXOC1, PSMD14, TNFSF15, CSDE1, SQSTM1, BTG1, SAP30BP, CCDC167, H4C8, SERF2, UBXN6, DUSP10, PPP4C, PSMB7, VAMP8, MACC1, PDCD10, C1orf122, GOLPH3L, SLC5A3, DHX38, COX14, SVIL, PELI1, HSF2, VAPA, H2BC12, HNRNPH3, EIF4B, PARP4, TMC1, UBC, UBAP2L, CFAP97, MMADHC, TFG, ACTR10, PRDX6, TAPBP, DSP, TMOD3, DNAJB12, KLHL18, MRPS18B, ATP1B1, PSMA3, DCUN1D1, SMIM19, TBC1D15, SCRN3, REPIN1, SLC7A11, CDK4, FCF1, SELENOK, DYNLRB1, TXN, H4C9, TGIF1, BCL2L13, SRSF9, AKIRIN1, GULP1, RNASEK, CBX3, TBPL1, SEMA3E, MAN1A2, SOD1, BCL7B, MRPL42, WSB2, SEC61B

Column: 42003_2020_1232_MOESM4_ESM.xlsx-SITable2-Unnamed_1
Caption: expression of these chemosensory receptors across 49 scRNA-seq datasets (tumor and cell lines), featuring **2**  Supplementary Data 2
Genes (57): OR52A1, OR1A1, OR10K1, OR52N1, OR7G2, OR4F17, OR56A4, OR4D9, OR2T12, OR7C1, OR2A5, OR10H1, OR2AT4, OR52I1, OR2M3, OR5H14, OR52K1, OR8B8, OR52E4, OR1D2, OR2L2, OR10A2, OR10G3, OR2AG1, OR10J1, OR8H1, OR5H1, OR7A17, OR2M4, OR51B5, OR2V2, OR2AG2, OR7D4, OR2G6, OR6K3, OR4D1, OR56A1, OR1I1, OR7D2, OR5AS1, OR4K2, OR2B11, OR6Y1, OR8A1, OR51M1, OR2F1, OR5AU1, OR10H5, OR51L1, OR5A1, OR6C75, OR1M1, OR4K13, OR6J1, OR4K17, OR14J1, OR5A2

Column: 42003_2020_1232_MOESM4_ESM.xlsx-SITable2-Unnamed_4
Caption: expression of these chemosensory receptors across 49 scRNA-seq datasets (tumor and cell lines), featuring **2**  Supplementary Data 2
Genes (56): OR10A3, OR2V2, OR2A42, OR14J1, OR5A2, OR2G6, OR4D1, OR7D4, OR10K1, OR2B11, OR4D9, OR2A1, OR2F1, OR52K1, OR2T12, OR5AU1, OR51B4, OR51M1, OR51B5, OR10H5, OR56A1, OR1I1, OR5AS1, OR2A5, OR1D2, OR7D2, OR51I1, OR4K17, OR7G2, OR52A1, OR7A17, OR7C1, OR6J1, OR1M1, OR8A1, OR8D1, OR10H1, OR2M4, OR10A2, OR10G3, OR51B6, OR1A1, OR2AT4, OR4F17, OR2AP1, OR6K3, OR51I2, OR2M3, OR52I1, OR2L2, OR6C75, OR56A4, OR7A5, OR5A1, OR6Y1, OR2B6

Column: 42003_2020_1232_MOESM3_ESM.xlsx-SITable1-Unnamed_11
Caption: status of the chemosensory olfactory and taste receptors at the single-cell resolution (Supplementary Fig. **1**)  Supplementary Data 1
Genes (9): OR1A1, OR51B5, OR7D2, OR10G3, OR10A2, OR10H1, OR7A5, OR10A3, OR4F17

Column: 42003_2020_1232_MOESM3_ESM.xlsx-SITable1-Unnamed_12
Caption: status of the chemosensory olfactory and taste receptors at the single-cell resolution (Supplementary Fig. **1**)  Supplementary Data 1
Genes (8): OR14J1, OR7A5, OR10H5, OR4F17, OR2G6, OR10G3, OR1A1, OR10H1

Column: 42003_2020_1232_MOESM3_ESM.xlsx-SITable1-Unnamed_13
Caption: status of the chemosensory olfactory and taste receptors at the single-cell resolution (Supplementary Fig. **1**)  Supplementary Data 1
Genes (6): OR14J1, OR10K1, OR10H5, OR1A1, OR4F17, OR10H1

Column: 42003_2020_1232_MOESM3_ESM.xlsx-SITable1-Unnamed_14
Caption: status of the chemosensory olfactory and taste receptors at the single-cell resolution (Supplementary Fig. **1**)  Supplementary Data 1
Genes (5): OR10H5, OR14J1, OR1A1, OR2A5, OR10K1

Column: 42003_2020_1232_MOESM3_ESM.xlsx-SITable1-Unnamed_15
Caption: status of the chemosensory olfactory and taste receptors at the single-cell resolution (Supplementary Fig. **1**)  Supplementary Data 1
Genes (7): OR2AT4, OR10J1, OR14J1, OR10K1, OR1A1, OR1I1, OR1D2

Column: 42003_2020_1232_MOESM3_ESM.xlsx-SITable1-Unnamed_16
Caption: status of the chemosensory olfactory and taste receptors at the single-cell resolution (Supplementary Fig. **1**)  Supplementary Data 1
Genes (8): OR1A1, OR2B6, OR1I1, OR1D2, OR10K1, OR2A5, OR14J1, OR2AP1

Column: 42003_2020_1232_MOESM3_ESM.xlsx-SITable1-Unnamed_17
Caption: status of the chemosensory olfactory and taste receptors at the single-cell resolution (Supplementary Fig. **1**)  Supplementary Data 1
Genes (8): OR1A1, OR1D2, OR1I1, OR14J1, OR2F1, OR2AT4, OR2A5, OR2G6

Column: 42003_2020_1232_MOESM3_ESM.xlsx-SITable1-Unnamed_18
Caption: status of the chemosensory olfactory and taste receptors at the single-cell resolution (Supplementary Fig. **1**)  Supplementary Data 1
Genes (8): OR2L2, OR1A1, OR1D2, OR1I1, OR2A5, OR2M3, OR2AT4, OR2A1

Column: 42003_2020_1232_MOESM3_ESM.xlsx-SITable1-Unnamed_19
Caption: status of the chemosensory olfactory and taste receptors at the single-cell resolution (Supplementary Fig. **1**)  Supplementary Data 1
Genes (9): OR2M3, OR4D9, OR2A42, OR2G6, OR2AT4, OR1M1, OR1D2, OR1I1, OR4F17

Column: 42003_2020_1232_MOESM3_ESM.xlsx-SITable1-Unnamed_20
Caption: status of the chemosensory olfactory and taste receptors at the single-cell resolution (Supplementary Fig. **1**)  Supplementary Data 1
Genes (10): OR2A5, OR2T12, OR2L2, OR51B5, OR2G6, OR4D9, OR2M3, OR4F17, OR1M1, OR1I1

Column: 42003_2020_1232_MOESM3_ESM.xlsx-SITable1-Unnamed_21
Caption: status of the chemosensory olfactory and taste receptors at the single-cell resolution (Supplementary Fig. **1**)  Supplementary Data 1
Genes (11): OR1M1, OR4D9, OR2V2, OR2L2, OR2AP1, OR2M3, OR51B5, OR52K1, OR2AT4, OR2A5, OR4F17

Column: 42003_2020_1232_MOESM3_ESM.xlsx-SITable1-Unnamed_22
Caption: status of the chemosensory olfactory and taste receptors at the single-cell resolution (Supplementary Fig. **1**)  Supplementary Data 1
Genes (9): OR2AT4, OR2AP1, OR2B11, OR2F1, OR2A5, OR2M3, OR2T12, OR4F17, OR5AS1

Column: 42003_2020_1232_MOESM3_ESM.xlsx-SITable1-Unnamed_23
Caption: status of the chemosensory olfactory and taste receptors at the single-cell resolution (Supplementary Fig. **1**)  Supplementary Data 1
Genes (11): OR6C75, OR2F1, OR5A1, OR2AT4, OR2AG1, OR4D9, TAS1R3, OR5AS1, OR2B11, OR2G6, OR4F17

Column: 42003_2020_1232_MOESM3_ESM.xlsx-SITable1-Unnamed_24
Caption: status of the chemosensory olfactory and taste receptors at the single-cell resolution (Supplementary Fig. **1**)  Supplementary Data 1
Genes (12): OR2G6, OR5A1, OR4F17, OR2B11, OR6C75, OR6K3, OR2F1, OR2AG2, OR2L2, OR5AU1, OR5A2, OR52I1

Column: 42003_2020_1232_MOESM3_ESM.xlsx-SITable1-Unnamed_25
Caption: status of the chemosensory olfactory and taste receptors at the single-cell resolution (Supplementary Fig. **1**)  Supplementary Data 1
Genes (12): OR6Y1, OR2M3, OR6C75, OR2F1, OR6K3, OR56A4, OR2L2, OR2AT4, OR2G6, OR51B4, OR5AS1, OR52A1

Column: 42003_2020_1232_MOESM3_ESM.xlsx-SITable1-Unnamed_26
Caption: status of the chemosensory olfactory and taste receptors at the single-cell resolution (Supplementary Fig. **1**)  Supplementary Data 1
Genes (11): OR2V2, OR2B11, OR5AS1, OR6Y1, OR2M3, OR2L2, OR6C75, OR56A4, OR51B5, OR7C1, OR2G6

Column: 42003_2020_1232_MOESM3_ESM.xlsx-SITable1-Unnamed_27
Caption: status of the chemosensory olfactory and taste receptors at the single-cell resolution (Supplementary Fig. **1**)  Supplementary Data 1
Genes (11): OR2M3, OR2L2, OR6Y1, OR7D2, OR5AS1, OR2F1, OR2M4, OR4D9, OR7G2, OR6C75, OR51B6

Column: 42003_2020_1232_MOESM3_ESM.xlsx-SITable1-Unnamed_28
Caption: status of the chemosensory olfactory and taste receptors at the single-cell resolution (Supplementary Fig. **1**)  Supplementary Data 1
Genes (8): OR51I1, OR2T12, OR6C75, OR4F17, OR2M3, OR2G6, OR6Y1, OR7C1

Column: 42003_2020_1232_MOESM3_ESM.xlsx-SITable1-Unnamed_29
Caption: status of the chemosensory olfactory and taste receptors at the single-cell resolution (Supplementary Fig. **1**)  Supplementary Data 1
Genes (9): OR51I2, OR51B5, OR6Y1, OR7C1, OR8A1, OR2V2, OR4D9, OR2L2, OR2M4

Column: 42003_2020_1232_MOESM3_ESM.xlsx-SITable1-Unnamed_30
Caption: status of the chemosensory olfactory and taste receptors at the single-cell resolution (Supplementary Fig. **1**)  Supplementary Data 1
Genes (8): OR51L1, OR4D9, OR2M3, OR4D1, OR2T12, OR51M1, OR4F17, OR7A17

Column: 42003_2020_1232_MOESM3_ESM.xlsx-SITable1-Unnamed_31
Caption: status of the chemosensory olfactory and taste receptors at the single-cell resolution (Supplementary Fig. **1**)  Supplementary Data 1
Genes (8): OR7C1, OR52I1, OR2M4, OR4F17, OR5A1, OR2V2, OR4D9, OR51B5

Column: 42003_2020_1232_MOESM3_ESM.xlsx-SITable1-Unnamed_32
Caption: status of the chemosensory olfactory and taste receptors at the single-cell resolution (Supplementary Fig. **1**)  Supplementary Data 1
Genes (8): OR2T12, OR7D2, OR52A1, OR4F17, OR4D1, OR56A1, OR5AS1, OR51M1

Column: 42003_2020_1232_MOESM3_ESM.xlsx-SITable1-Unnamed_33
Caption: status of the chemosensory olfactory and taste receptors at the single-cell resolution (Supplementary Fig. **1**)  Supplementary Data 1
Genes (7): OR52I1, OR52K1, OR4D9, OR5A1, OR51M1, OR6C75, OR2V2

Column: 42003_2020_1232_MOESM3_ESM.xlsx-SITable1-Unnamed_34
Caption: status of the chemosensory olfactory and taste receptors at the single-cell resolution (Supplementary Fig. **1**)  Supplementary Data 1
Genes (7): OR4D1, OR52K1, OR6Y1, OR4F17, OR5AS1, OR52E4, OR56A4

Column: 42003_2020_1232_MOESM3_ESM.xlsx-SITable1-Unnamed_35
Caption: status of the chemosensory olfactory and taste receptors at the single-cell resolution (Supplementary Fig. **1**)  Supplementary Data 1
Genes (7): OR6C75, OR56A1, OR4D9, OR7C1, OR52I1, OR5AS1, OR4K17

Column: 42003_2020_1232_MOESM3_ESM.xlsx-SITable1-Unnamed_36
Caption: status of the chemosensory olfactory and taste receptors at the single-cell resolution (Supplementary Fig. **1**)  Supplementary Data 1
Genes (7): OR4F17, OR52K1, OR6K3, OR5A1, OR8A1, OR51B4, OR6C75

Column: 42003_2020_1232_MOESM3_ESM.xlsx-SITable1-Unnamed_37
Caption: status of the chemosensory olfactory and taste receptors at the single-cell resolution (Supplementary Fig. **1**)  Supplementary Data 1
Genes (5): OR5A2, OR51B5, OR52N1, OR4K13, OR6Y1

Column: 42003_2020_1232_MOESM3_ESM.xlsx-SITable1-Unnamed_38
Caption: status of the chemosensory olfactory and taste receptors at the single-cell resolution (Supplementary Fig. **1**)  Supplementary Data 1
Genes (6): OR4K17, OR7C1, OR5AS1, OR7D2, OR51M1, OR56A1

Column: 42003_2020_1232_MOESM3_ESM.xlsx-SITable1-Unnamed_39
Caption: status of the chemosensory olfactory and taste receptors at the single-cell resolution (Supplementary Fig. **1**)  Supplementary Data 1
Genes (6): OR52A1, OR7G2, OR5A1, OR6C75, OR7D2, OR4K2

Column: 42003_2020_1232_MOESM3_ESM.xlsx-SITable1-Unnamed_40
Caption: status of the chemosensory olfactory and taste receptors at the single-cell resolution (Supplementary Fig. **1**)  Supplementary Data 1
Genes (6): VN1R1, OR52I1, OR51M1, OR6J1, OR7G2, OR5A2

Column: 42003_2020_1232_MOESM3_ESM.xlsx-SITable1-Unnamed_41
Caption: status of the chemosensory olfactory and taste receptors at the single-cell resolution (Supplementary Fig. **1**)  Supplementary Data 1
Genes (6): OR6K3, OR5AS1, OR52K1, VN1R2, OR8A1, OR52A1

Column: 42003_2020_1232_MOESM5_ESM.xlsx-SITable3-Unnamed_1
Caption: information about the contributing cell-types, thereby obscuring their adaptation in diagnosis and management of cancers**3**  Supplementary Data 3
Genes (36): OR6Y1, OR4K17, OR2AG2, OR5AU1, OR10H1, OR10G3, OR2AT4, OR8H1, OR2G6, OR4F17, OR10K1, OR14J1, OR7A17, OR6C75, OR6K3, OR7G2, OR2M3, OR1M1, OR7D2, OR52I1, OR1A1, OR4D9, OR2T12, OR5AS1, OR51M1, OR1I1, OR51B5, OR2V2, OR1D2, OR52E4, OR52K1, OR10H5, OR2A5, OR5A1, OR7C1, OR6J1

Column: 42003_2020_1232_MOESM5_ESM.xlsx-SITable3-Unnamed_7
Caption: information about the contributing cell-types, thereby obscuring their adaptation in diagnosis and management of cancers**3**  Supplementary Data 3
Genes (47): OR51B5, OR51B4, OR1D2, OR8A1, OR7D2, OR56A4, OR51M1, OR5AS1, OR2A42, OR2M4, OR5A1, OR2A1, OR52K1, OR7D4, OR1M1, OR10A3, OR2B11, OR10G3, OR6C75, OR8D1, OR14J1, OR4F17, OR2T12, OR56A1, OR4D9, OR1A1, OR10K1, OR7G2, OR52I1, OR6Y1, OR2AP1, OR6K3, OR4K17, OR2F1, OR7A17, OR2B6, OR2AT4, OR2A5, OR2M3, OR2V2, OR7C1, OR10H5, OR10H1, OR1I1, OR52A1, OR2L2, OR2G6
